Paper: PMC10613921
Source: Rummagene, which extracts columns of genes from supplementary tables. Genes are given as human symbols even where the study used another organism, and not in the table's order.

Column: mmc2.xlsx-Table_S2-Unnamed_3
Caption: diseases and the multi-effect SNPs between every two diseases are shown in the attachment **Tables S2**  Table S2. Identification of pleiotropic genes between every two diseases using PLACO, related to Figures 2 and 3
Genes (164): ABO, ACAD10, ADAM15, AGAP5, AIDA, ALDH2, ANXA4, APOC1, AS3MT, ATP5F1B, ATXN2, BAZ2A, BCAS3, BMAL1, BORCS7, BRAP, BRD8, C2, C6orf163, CAMK2D, CAMK2G, CAND2, CASQ2, CASZ1, CDC23, CDC25C, CDK6, CDKN2A, CDKN2B, CELSR2, CEP68, CEP85L, CFDP1, CHCHD1, CISD2, CLIC1, CNNM2, COL4A2, CPEB4, CYP17A1, DCST1, DCST2, EDNRA, ENPEP, EPS15, ERP29, ESR2, FAM13B, FAM177B, FAM53C, FBN2, FES, FGD5, FTO, FURIN, GGCX, GJB7, GMCL1, GSDMB, GTF2I, GUCY1A1, GUCY1B1, HCN4, HDGFL1, HNF1A, HNRNPA0, HSPA1L, HSPB7, IGF2BP1, IL6R, IRAK1BP1, JMJD1C, KCNH2, KCNK3, KCNK5, KCNN2, KDM3B, KDM4B, KIF20A, KLHL3, LDLR, LIN54, LIPA, LPA, LSP1, MANBA, MAPKAPK5, MAT2A, MIA3, MRAS, MSH5, MXD1, MYOT, MYOZ1, NACA, NDST2, NKX2-5, NME5, NOS3, ORMDL3, PBXIP1, PCM1, PHIP, PITX2, PKD2L2, PLCXD2, PLN, PLPP3, PMVK, POFUT4, PPT2, PRIM1, PRKD3, PSRC1, PTGES3, PTK2, PTPN11, RAB1A, REEP2, REEP3, RELA, RPL6, RPRML, SBF2, SDCCAG8, SEC24C, SH2B3, SIPA1, SKIC2, SLC35A1, SLC35F1, SLC4A7, SLC9B1, SLC9B2, SMAD1, SMG6, SNRNP27, SPATS2L, STN1, SWAP70, SYNPO2L, TAF1A, TCF21, THAP9, TMEM116, TMEM170A, TNFSF12, TNFSF13, TRAFD1, TTC39A, TTN, UBE2D3, USP34, VAMP5, VARS1, WDR12, WNT3, XPO1, ZBTB12, ZBTB7B, ZFHX3, ZNF292, ZNF652, ZPBP2
